Paper: PMC9215049
Gene lists read by software from the paper's tables and supplementary files (Rummagene). Names were converted to human gene symbols, whatever the organism studied; row order is not kept.

Column: 13023_2022_2389_MOESM1_ESM.docx-0-Gene
Caption: In an early genetic analysis of the clinical exome, the change NM_00305**1**  Additional file 1: A complete list of genes and variants identified via WES
Genes (15): SLC16A1, ME1, PTCD3, FDXR, SLC25A21, CHCHD10, TRMT11, ABCB6, SLC25A41, MECR, OBSCN, MIX23, VWA8, TMEM126B, BDH1

Column: 13023_2022_2389_MOESM1_ESM.docx-1-Gene
Caption: In an early genetic analysis of the clinical exome, the change NM_00305**1**  Additional file 1: A complete list of genes and variants identified via WES
Genes (19): CUL7, SLC34A2, DST, ABCA3, MYO1H, FAT4, FLNB, SOX9, SLC16A1, PHKA2, ALMS1, CHCHD10, KCNJ10, TMEM126B, LRP4, SLC3A1, GLI3, DLL1, ERBB4
